Paper: PMC5896085
Source: Rummagene, which extracts columns of genes from supplementary tables. Genes are given as human symbols even where the study used another organism, and not in the table's order.

Column: 12864_2018_4644_MOESM8_ESM.docx-0-Gene
Caption: extension at 72 °C for 10 min. The primers are shown in Additional file **8**  Table S1. List of the genes and primers used for qRT-PCR validation. (DOCX 17 kb)
Genes (16): NPY ABAT CRH LRP2 GAD2 GAPDH POMC NFKB1 IGF1R NPFFR2 GHRH SOCS3 PIK3R5 PIK3CG GRIK3 TH

Column: 12864_2018_4644_MOESM7_ESM.xlsx-Table_S5-Unnamed_1
Caption: enriched in the neuroactive ligand-receptor interaction pathway for the HT vs C comparisons (Fig. **7**)  Table S5. The correlation coefficient between receptor genes expression and ligand genes expression in the neuroactive-ligand receptor interaction pathway. (XLSX 15 kb)
Genes (30): NPFFR1 MC3R VIPR1 TAC1 CRHR1 NTSR1 VIP FSHR NTS CRH ABAT GABBR2 BRD2 POMC NMU NMUR1 CCK NPFFR2 TRHR GHR MC4R MCHR1 CCKAR GNRHR TACR3 MC5R GHSR PMCH TSHR TRH

Column: 12864_2018_4644_MOESM2_ESM.xlsx-LTvsC_DEG-Unnamed_6
Caption: sequencing results of three experimental groups were compared with the reference gene group, and **2**  Table S2. DEGs in the three comparisons. (XLSX 102 kb)
Genes (191): DDC HSPA12A SPOCK2 SBSPON FST NCS1 CAMK4 GHR LHX9 SRD5A2 FREM2 TNMD MXRA5 PAM C1QTNF4 SUSD1 CPLX2 LHX8 PROSER1 PAPPA2 WNT5A RSPO1 AGXT2 CHGB SIM2 LRP5 MTCL1 EFEMP1 SERPINH1 ABCA1 CRYM NR4A2 PANK4 ADARB2 ESR1 DUSP22 TMEM132E ZP4 VGLL3 GLP1R RPH3A KCTD8 OTX2 ELOVL3 DIRAS2 AK5 TOX2 HEBP2 NTNG1 VAX1 ADAMTSL3 CALB2 TCF7L2 TXN PROX1 NPBWR1 TENT5C F8 ITGBL1 IGF1R TSHR SATB2 ADGRV1 SLC24A4 SLC4A8 TRH AVP TMEM47 SLC1A2 LMX1A NR2E1 FOXB2 ITGA2 STK32B SEMA3A COCH MAB21L2 NOS1 LRP2 CCBE1 PMCH SYT1 GHRH SNCA TRPA1 PLCXD3 SHH BSX ARHGEF28 TSPAN6 PITX3 CHRNA4 ST18 EBF3 TMEM45A CRTAC1 TLL2 WNT8B ZDHHC22 FOXG1 SMARCD2 CPLX1 CYBRD1 GAD2 SLC2A9 MAP3K15 NSF TBX2 BMP7 NHLH1 SST ABCA4 DRAXIN DHRSX MEIS2 ECM2 RGS8 CNR1 POMC BTBD17 FAT3 SLC32A1 CLDN1 GDF10 NEUROD1 RPP25 ONECUT3 DLX6 NPFFR2 GSC PAMR1 NTN1 HCRT CADPS2 H1-0 SULF1 AQP1 MFGE8 PTGFR VSTM2A SPON2 COL15A1 SLC22A16 SLC16A2 SV2C FAT2 PENK RFX4 EMX2 CCK CHRNA3 TBX3 EOMES KLB SLC18A2 ALDH1A1 SLC5A7 RXFP3 FRZB ZNF536 SLCO1C1 VCAN GCH1 RAX PITX2 HDC MYO7A STOX1 NGFR LIPG ZIC1 KDELR3 LY86 COL5A1 GPC3 ECEL1 S1PR3 GRIK3 AHCYL1 SH3RF3 ZIC3 TH VIP THSD4 PI15 ABAT SMOC1 TAC1 YAP1 COL4A5 KCNK18

Column: 12864_2018_4644_MOESM2_ESM.xlsx-HTvsC_DEG-Unnamed_6
Caption: sequencing results of three experimental groups were compared with the reference gene group, and **2**  Table S2. DEGs in the three comparisons. (XLSX 102 kb)
Genes (46): TNFRSF25 SLC22A3 PIK3R5 SOCS3 CEBPB IL1R2 PAPSS2 ACOD1 RIN3 DUSP1 BTG2 SLC2A6 PIK3AP1 LACC1 ARRDC3 NFKBIA TIPARP CD83 CRH GHRH SBNO2 KANSL1L CH25H NID1 SDC4 SLCO4A1 NFKBIZ CCL4 TRAF3IP2 ZC3H12A PIM1 CCN1 PDK4 ADAMTSL2 SIK1 DES CXCL8 NFKB1 SLC7A3 FERMT1 NFKB2 COL28A1 TCIM GATA2 ZBTB16 TH

Column: 12864_2018_4644_MOESM2_ESM.xlsx-HTvsLT_DEG-Unnamed_6
Caption: sequencing results of three experimental groups were compared with the reference gene group, and **2**  Table S2. DEGs in the three comparisons. (XLSX 102 kb)
Genes (337): DUSP7 GRIN2B SLC35F1 ATP6V1A BCL2A1 LRRC15 NFKB1 TNMD ETF1 DNAJC6 SYNGR3 TRPA1 CEND1 RPS6KL1 COL4A5 SLC4A10 NPFFR2 CD44 GAD2 FGF14 CERS1 FERMT1 SIM2 CPNE4 LHX8 TNFRSF25 VAT1L CPLX1 GDF10 FMO3 MTCL1 PLPP2 CNTNAP5 AKAP6 PDGFRA UGDH ENOPH1 CLDN3 POMC CDK5R2 DENND2D ARID5A SEMA3A NPBWR1 IL13RA1 SLC16A1 CDK14 RIMS4 SLC1A4 FAM110C G0S2 CHGA TRHR NCAM2 LAMA5 ARRDC3 ANKRD34B ZBTB16 LHX3 SMARCD3 TGFB2 GHRH AQP4 APBA2 ABAT MPZL2 TBX3 PITX1 GRB10 VSTM2A YWHAG RPH3A SIM1 GATA2 CHRNA3 SLCO1C1 RAX ANXA2 NID1 ARHGEF28 SUSD1 RGS2 FST FSTL5 CADPS2 ST6GAL2 SDC1 SLC28A3 UNC93A AHCYL1 MTCH1 DDAH1 VAX1 PTN NCALD MECOM EOMES CCL4 PIK3AP1 STXBP5 WIF1 PREX2 ITPKB BMP7 ACOD1 ZDHHC22 SOCS1 CDH3 SNCA SBNO2 DGKB SFXN5 TSHB KCNK10 ACKR4 ABCA1 NRXN3 VGLL3 SNTG1 PLCB1 KCNIP1 TMEM179 CTHRC1 PGM2L1 SPINT1 ZP4 CDH13 MAP3K15 FAM110B EZR TACR3 SATB2 SGSM2 SIK1 IL4R NPY ECEL1 CHST11 GPR22 LANCL3 CIT SLC4A8 NELL1 MFAP3L IL22 CBX7 GFRA1 COL17A1 SLCO4A1 GPC3 ZIC3 TRAF3IP2 SH3RF3 TGFBI SLC1A2 TNFAIP2 NFKBIZ FOXG1 DUSP16 PDYN CRYM CGA DNAJC5 AGXT2 DIRAS2 ELAVL4 FREM2 TTC39A AGRP LIPG KCNK18 TAC1 RAC3 SMAD3 TMEM132E CXCL8 SPON2 STK32B DDC PLXNA2 CAPN6 SV2C SLC2A6 ADARB2 TAF1D HEPH CCN1 TNC ADAMTS9 GPC5 PROSER1 CEBPB BSX PITX3 S1PR3 CLCN4 LMX1A CRB2 RIC3 LAMA2 KCTD8 GLRB RFX6 TOX2 ISL1 AVP HSPA12A DHRSX RASD1 DLX6 MSC PLCXD3 MYC RXFP1 GABBR2 SNPH SYT4 GABRG1 NFKB2 GRM5 PAPPA2 UNC119 OPCML SCN3B SYN3 GALNT9 UBASH3B SLC7A3 ECRG4 CRTAC1 RPP25 FBN3 BRINP2 MEIS2 HDC NR2F2 LRIG1 TENT5C KLB LAMA4 OPTC ALDH1A3 COL4A4 GDA R3HDML MAP3K8 TSPAN6 SCGN DRAXIN OTX2 SIX1 STK17A EMX2 C2CD4C SLC24A4 COL4A6 UNC13C ALDH1A1 IRF6 UNCX BPGM TRH LACC1 IRF8 IL34 MAB21L2 BTG2 PENK IRAK2 UBN1 IQSEC3 CRH DPP4 RASL11A SLC32A1 IFITM5 SYT13 VIP HS3ST2 SLC2A9 BCL2L15 SERPINI1 ZNF521 MAP3K9 CAMK4 NMBR ATP7B ESRP2 PTGFR GRIK3 TRHDE TNFSF11 TMEM26 CPZ TMEM255A TBX2 RXFP3 SBSPON MLKL ONECUT3 TLL2 SLC5A7 GSC OGDHL F8 KANSL1L GRIK1 NR2E1 CLDN1 GHR IL1RAPL2 TXN XK SYNGR1 CDH6 HES4 RNH1 ZIC4 GATA3 LANCL2 GABRA2 IGF1R CNR1 FILIP1 RALYL TIPARP ITPRIP GRM3 COL5A1 HMG20A SYT1 SINHCAF BCO1 ZC3H12A TRPC4 SMOC1 SULF1
